Paper: PMC11898580 (part 2 of 2)
Source: Rummagene, which extracts columns of genes from supplementary tables. Genes are given as human symbols even where the study used another organism, and not in the table's order.

Column: EJI-55-e202451543-s001.xlsx-PBMC_Ec70vsEc70Filtered-Unnamed_0; EJI-55-e202451543-s001.xlsx-PBMC_Ec70vsEc70Filtered-gene_name
Genes (1667): A2M, ABCA1, ABCB5, ABCC3, ABCC5, ABCG1, ABHD11, ABHD17C, ABI1, ABTB2, ACAP3, ACE, ACO1, ACOD1, ACOT11, ACP2, ACP3, ACP5, ACSL1, ACSL4, ACVR1, ACVR1B, ACVR2A, ADA, ADA2, ADAM10, ADAM15, ADAM19, ADAMDEC1, ADAMTS1, ADAMTS14, ADAMTS2, ADAP2, ADARB2, ADCY7, ADGRA2, ADGRD1, ADGRE1, ADGRE2, ADGRE3, ADGRG1, ADGRG3, ADIPOR1, ADM, ADORA2A, ADORA2B, ADORA3, AGK, AGPAT4, AGTRAP, AHNAK, AHRR, AIF1, AIFM3, AK4, AK5, ALDH16A1, ALDH1A1, ALDH1A2, ALDH3A2, ALG1, ALPK1, ALPL, ALS2CL, AMBRA1, AMDHD1, AMPD3, ANAPC13, ANK3, ANKLE2, ANKRD1, ANKRD34A, ANKRD9, ANTXR1, ANXA5, AOC1, AP1B1, AP3M2, AP5B1, APBA1, APCDD1, APOC1, APOE, APP, AQP9, ARAP1, AREG, ARHGAP18, ARHGAP22, ARHGAP6, ARID3A, ARID5A, ARID5B, ARK2C, ARL13B, ARL8B, ARNT2, ARPC1B, ARPIN, ARSG, ARVCF, ASAP1, ASAP2, ASB13, ASGR1, ASGR2, ASRGL1, ATP13A3, ATP2C1, ATP6AP2, ATP6V0A1, ATP6V1D, ATP6V1H, ATP8B4, ATRN, AUTS2, AVPI1, AXL, AZIN1, B3GALNT2, B4GALNT1, B4GALT1, B4GALT5, BAALC, BACE1, BACH1, BAIAP2, BANP, BASP1, BATF, BAZ2B, BBS12, BCAT1, BCL2L14, BCL3, BCL6, BEAN1, BEST1, BIN1, BIN2, BIRC2, BIRC3, BLM, BLTP2, BLVRB, BMP1, BMP6, BMP8A, BPGM, BPI, BRD7, BTG3, C10orf105, C11orf24, C11orf96, C1QTNF1, C1orf122, C1orf162, C1orf54, C2CD2, C2CD2L, C2CD4A, C2CD4B, C3, C3orf18, C5, C5AR1, C5AR2, C5orf15, CA12, CA2, CA5B, CA6, CACNA2D2, CALCRL, CALD1, CALHM2, CALM2, CAMK1, CAMKK2, CAMP, CAMSAP2, CANT1, CAPG, CAPN2, CARD9, CASP5, CASS4, CASZ1, CAT, CATSPER1, CAVIN4, CBLN3, CCDC112, CCDC149, CCDC28B, CCDC68, CCDC93, CCL1, CCL18, CCL19, CCL2, CCL20, CCL23, CCL3, CCL3L1, CCL4, CCL4L2, CCL7, CCL8, CCM2L, CCNY, CCR2, CCR7, CCRL2, CCSER2, CD101, CD109, CD14, CD151, CD160, CD163L1, CD180, CD19, CD1B, CD1C, CD1D, CD1E, CD200, CD207, CD300E, CD300H, CD300LB, CD302, CD33, CD36, CD38, CD4, CD44, CD52, CD59, CD7, CD74, CD82, CD86, CD9, CD93, CDC42EP4, CDC42EP5, CDC42SE2, CDCA5, CDCA8, CDH1, CDH23, CDIP1, CDK17, CDK2, CDKN2B, CDYL2, CEACAM3, CEACAM6, CEACAM8, CEBPA, CEBPB, CEMIP, CEP135, CEP162, CEP85, CES1, CFAP99, CFD, CFLAR, CGN, CHEK1, CHI3L1, CHIC2, CHST13, CHST15, CHST2, CHST7, CHSY1, CHUK, CIAO2A, CIC, CIITA, CIROZ, CITED2, CKAP4, CKB, CLASP1, CLCF1, CLDND1, CLEC10A, CLEC12B, CLEC1A, CLEC4A, CLEC4C, CLEC4E, CLEC4F, CLEC7A, CLIC3, CLIC5, CLIP1, CLIP4, CLN6, CLSPN, CMIP, CMTM8, CNNM4, COA1, COA7, COL1A2, COL26A1, COL8A2, COLEC12, COLGALT1, COMMD10, COMMD9, COMT, COQ2, CORIN, CORO1B, CORO7, COTL1, COX19, COXFA4L3, CPD, CPED1, CPVL, CRACD, CREB5, CREM, CRHBP, CRIM1, CRISP3, CRLF2, CRTAP, CRYBB1, CRYBG3, CSF3, CSF3R, CSGALNACT2, CSRNP1, CSRNP2, CST3, CST6, CSTA, CSTB, CSTF2T, CTLA4, CTNNBIP1, CTSL, CTTN, CTTNBP2, CUEDC1, CUTA, CXCL1, CXCL13, CXCL16, CXCL2, CXCL3, CXCL5, CXCL6, CXCL8, CXCR1, CXCR2, CXCR5, CXCR6, CYB5R2, CYBRD1, CYFIP1, CYGB, CYP27B1, CYP2S1, CYP3A5, CYP4F11, CYP4F3, CYP7B1, CYREN, CYRIA, CYSLTR1, CYSTM1, CYTIP, DAB2, DAGLB, DAP, DBNDD1, DCXR, DDIT4, DDR1, DDX59, DEFA3, DEFA4, DELE1, DENND3, DENND5A, DEPDC7, DEPP1, DGAT2, DGKK, DHRS4, DHRS9, DIPK2A, DKK3, DLEU7, DLL1, DLL4, DMXL2, DNAAF1, DNAH17, DNAJB6, DNAJC5B, DNER, DNM2, DNMT1, DOC2A, DOCK4, DOK1, DOK2, DOK3, DOLK, DOP1B, DPYSL2, DRC2, DRC4, DSC1, DTNBP1, DTWD1, DTX2, DTX4, DUOX2, DUOXA2, DUSP1, DUSP10, DUSP23, DUSP4, DUSP7, DYRK3, DZIP1L, EAF1, EBF1, EBI3, EEA1, EEF1AKMT3, EEF2K, EHD2, EIF2B1, ELK1, ELK3, ELL, ELL2, ELOVL7, EML3, ENAH, ENO3, ENPP1, ENTPD6, EPB41L3, EPC2, EPDR1, EPHB2, EPHB3, EPHX1, EPS8, ERBB2, EREG, ERGIC1, ERI2, ERO1A, ESYT1, ETFBKMT, ETHE1, ETS2, ETV3, ETV3L, EVI5, EXOC3, EZH2, F13A1, FAAH, FAAH2, FABP3, FABP5, FAM107B, FAM124A, FAM13A, FAM167A, FAM177A1, FAM184A, FAM20C, FAM234A, FAM78A, FAR1, FBN2, FBP1, FBRS, FBXO24, FCAR, FCER1G, FCGR2A, FCGR2C, FCGR3A, FCGRT, FCN1, FCRL4, FCRL6, FERMT2, FES, FFAR2, FFAR3, FFAR4, FGD4, FGF2, FGFBP2, FGL2, FHIP2A, FIGNL1, FILIP1L, FJX1, FKRP, FLOT1, FN1, FNBP1L, FNDC3B, FNIP2, FNTB, FOLR2, FOS, FOSL2, FOXN3, FOXRED2, FPGS, FPR1, FPR2, FPR3, FRMD4A, FSCN1, FSD1, FSD1L, FTH1, FUCA1, FUCA2, FUOM, FURIN, FXR2, FZD1, FZD2, G0S2, GAA, GAB2, GABARAPL1, GADD45A, GAL3ST2, GALK1, GALNT2, GALNT6, GAPT, GAS2L3, GASK1B, GATA2, GBA1, GBP6, GBP7, GCH1, GCKR, GCLC, GCNT1, GFRA2, GGH, GGTA1, GINM1, GINS2, GJA3, GJB2, GK, GLA, GLB1L, GLCE, GLDC, GLIPR1, GLIS3, GLRX2, GNA15, GNAQ, GNS, GOLIM4, GPANK1, GPAT3, GPAT4, GPBAR1, GPBP1, GPC4, GPD1L, GPD2, GPNMB, GPR132, GPR137, GPR137B, GPR141, GPR171, GPR31, GPR34, GPR82, GPR84, GPX1, GPX3, GRAMD1A, GRAMD1B, GRAMD4, GREM2, GRIN2D, GRK3, GSDME, GSKIP, GSN, GUSB, GZMB, GZMH, HACL2, HAS1, HAUS3, HCK, HCST, HEATR3, HECW2, HERPUD1, HES1, HES4, HEY1, HFE, HGF, HIF1A, HIVEP1, HK2, HLA-DMA, HLA-DMB, HLA-DPA1, HLA-DPB1, HLA-DQB1, HLA-DQB2, HLA-DRA, HLA-DRB1, HLA-DRB5, HLX, HMSD, HNRNPH2, HOMER2, HOMER3, HOPX, HPD, HPN, HPSE, HRH1, HS3ST2, HS3ST3B1, HS6ST1, HSD17B4, HSDL1, HSPA2, HTRA3, ICAM2, ICOS, ICOSLG, IDH1, IDO1, IER3, IER5, IFFO1, IFNAR1, IFNG, IFT38, IFT57, IFT81, IGFLR1, IGFN1, IGLON5, IKZF4, IL10, IL12B, IL12RB2, IL13, IL13RA1, IL15RA, IL17A, IL17F, IL17RC, IL1A, IL1B, IL1R2, IL22, IL23A, IL24, IL26, IL2RA, IL36G, IL36R, IL36RN, IL3RA, IL4R, IL6, IMPACT, INAFM2, INF2, INSIG2, INSRR, IQSEC2, IRAK2, IRAK3, IRGQ, ITGA1, ITGA11, ITGA4, ITGA5, ITGAM, ITGB2, ITGB3, ITGB5, ITGB8, ITPK1, ITPRIP, ITPRIPL1, JAK3, JAKMIP2, JMJD6, JOSD1, JPT1, JUN, KAT6A, KBTBD4, KCNA5, KCNAB2, KCNC3, KCNE3, KCNE5, KCNJ5, KCNK17, KCNK6, KCNQ1, KCNQ4, KCTD21, KDM5B, KIF18A, KIF3B, KIFAP3, KIFBP, KIFC3, KIR2DL4, KIRREL3, KITLG, KLF11, KLF2, KLF4, KLHL12, KLHL2, KLHL3, KLHL33, KLHL6, KLRG1, KRAS, KREMEN1, KRT86, KSR1, KTN1, KYNU, L1CAM, LACTB2, LAD1, LAG3, LAMA2, LAMA3, LAMB2, LAMB3, LAMC1, LAMP3, LDHD, LDLRAP1, LGALS1, LGALS2, LGMN, LGR6, LIG4, LILRA1, LILRA2, LILRA5, LILRB1, LILRB2, LILRB4, LILRB5, LIM2, LIMCH1, LIMK2, LIN54, LINS1, LIPA, LMO2, LMTK1, LOXL3, LPAR3, LPAR6, LPCAT2, LPCAT3, LPL, LPXN, LRMDA, LRP10, LRP12, LRP3, LRRC25, LRRC38, LRRC40, LRRC69, LRRC8C, LRRK1, LRRN3, LSP1, LSS, LST1, LTF, LUZP1, LY86, LYN, LYNX1, LYZ, M1AP, MACC1, MACO1, MAFG, MAGED2, MAMLD1, MAN2B1, MANEAL, MAP1LC3A, MAP2K1, MAP2K3, MAP3K3, MAP3K4, MAP3K5, MAP3K8, MAPK11, MAPK1IP1L, MAPRE3, MARCHF3, MARCHF5, MARCKS, MARCO, MARVELD1, MAS1, MBOAT7, MCCC1, MCEMP1, MCL1, MCM6, MCOLN2, MDFIC, ME1, MED14, MEFV, MEI1, MELK, MET, METRNL, MFAP5, MFSD1, MGST1, MGST2, MICALL1, MIDN, MIER3, MINDY1, MKNK1, MLEC, MMGT1, MMP1, MMP10, MMP14, MMP19, MMP2, MMP7, MN1, MNDA, MORC2, MORC3, MPEG1, MPV17, MPZL1, MPZL2, MRC1, MRC2, MRO, MROH6, MRPL41, MS4A2, MS4A3, MS4A6A, MS4A7, MSANTD3, MSC, MSL3, MSR1, MT1A, MT1B, MT1E, MT1F, MT1G, MT1H, MT1M, MT1X, MT2A, MTF1, MTMR2, MTMR3, MUCL1, MXD1, MXRA8, MYBL2, MYCL, MYEOV, MYH11, MYO10, MYO1B, MYO1G, MYO5C, MYO7A, MYOM1, MYOM2, N4BP1, NAAA, NAB1, NAB2, NABP1, NAGA, NAGPA, NAIP, NAMPT, NANP, NAPRT, NAV1, NAV3, NCDN, NCF4, NCR3, NCS1, NDP, NDRG1, NDST1, NDUFV3, NEBL, NECTIN1, NECTIN4, NEDD4L, NEFH, NEFL, NEK6, NEMP2, NEU4, NEURL3, NEXMIF, NF1, NFAM1, NFATC3, NFE2L1, NFE2L2, NFIL3, NFKB2, NFKBIA, NFKBIZ, NFXL1, NHLRC1, NHSL1, NIBAN3, NINJ1, NIPAL1, NIPAL2, NKAP, NKD1, NKD2, NKX3-1, NLRP3, NMUR1, NOL3, NOP9, NOSIP, NOTCH3, NPFFR1, NPTN, NR1H3, NR3C1, NR4A2, NRCAM, NRG1, NRIP3, NRROS, NRXN2, NSG1, NTSR1, NUDT16, NUMB, NUP98, NXPH4, NXT2, OAF, OCIAD2, OLFM1, OLFM4, OLFML3, OLIG1, OLIG2, OPHN1, OR4D1, ORMDL3, OSBPL1A, OSBPL3, OSBPL7, OSCAR, OSER1, OSGEP, OSGIN2, OSM, OTULIN, OTULINL, OXNAD1, P2RX1, P2RX2, P2RY11, P3H2, P4HA2, PACSIN1, PAK1, PALD1, PANX1, PANX2, PAPLN, PAPSS2, PAQR4, PAQR8, PARD6G, PARL, PARM1, PARP11, PARVB, PARVG, PC, PCBP3, PCDH1, PCDHGC3, PCGF5, PCSK7, PDCD4, PDE4A, PDE4B, PDE4D, PDE4DIP, PDGFB, PDGFC, PDK4, PDLIM2, PDLIM7, PDPN, PDZD4, PECAM1, PEDS1, PEF1, PELI1, PFKFB3, PFKL, PGAP3, PGBD5, PGM2, PGS1, PHETA1, PHTF1, PHTF2, PI16, PI3, PIAS4, PIEZO1, PIK3AP1, PILRA, PIM2, PIM3, PITPNA, PKIB, PLA2G15, PLAC8, PLAGL2, PLAT, PLAUR, PLB1, PLBD1, PLCB2, PLCXD2, PLD1, PLD3, PLEKHG2, PLEKHG3, PLEKHM3, PLIN2, PLK3, PLOD1, PLOD3, PLP2, PLSCR1, PLXDC1, PLXDC2, PLXNB1, PMEPA1, PMFBP1, PNKD, PNMA1, PNPLA1, PNPLA8, PNPO, PNRC1, PODN, POLR2E, PPARGC1B, PPIF, PPIP5K2, PPM1M, PPP1R15A, PPP1R15B, PPP1R16A, PPP1R16B, PPP1R18, PPP1R3B, PPP1R9B, PPT1, PRADC1, PRCP, PRELID3A, PRG4, PRKAR1A, PRKCB, PRLR, PROC, PRR11, PRR16, PRSS23, PRSS36, PRUNE2, PSAP, PSD3, PTGDR, PTGDS, PTGER4, PTGES, PTGFRN, PTGIR, PTGR1, PTGS1, PTGS2, PTK2, PTPN1, PTPN12, PTPN18, PTPN2, PTPRJ, PTPRO, PTX3, PXN, PYCARD, QSOX1, R3HDM4, RAB11FIP1, RAB13, RAB21, RAB27A, RAB32, RAB34, RAB3C, RAB3GAP1, RAB3IL1, RAB42, RAB7B, RAI14, RAI2, RALA, RAP1GAP2, RAP2A, RAP2B, RAP2C, RAPGEF2, RAPGEF6, RAPH1, RASAL1, RASGRP4, RASSF1, RASSF8, RBM7, RBMS2, RBP7, RCBTB2, RCN3, RDX, REEP4, RELA, RELB, RELT, REPS2, REST, RETN, RFFL, RFLNB, RFTN1, RFX2, RGL3, RGMA, RGS1, RGS10, RGS12, RGS16, RHBDF2, RHOBTB1, RHOQ, RHOU, RIF1, RILPL2, RIMS3, RIN2, RIPOR3, RNASE1, RNASE6, RNF11, RNF13, RNF135, RNF144B, RNF149, RNF19A, RNF19B, RNF217, RNF34, ROBO1, ROGDI, ROM1, RP2, RPGR, RPGRIP1, RPP25, RPS6KA2, RPS6KA4, RRAD, RRAGD, RREB1, RSRC2, RTL5, RTL8B, RTN1, RUBCNL, RUSC2, RYBP, S100A12, S100A4, S100A8, S100A9, S100B, S1PR3, SAMD4B, SAMHD1, SAMSN1, SAMTOR, SAPCD2, SARDH, SAT1, SBNO2, SCAMP2, SCARA5, SCARF1, SCG5, SCIMP, SCML1, SCN1B, SCN4B, SCNN1A, SDC2, SDK1, SDS, SEC62, SEMA3C, SEMA4A, SEMA7A, SEPTIN10, SERPINA1, SERPINB1, SERPINB2, SERPINB7, SERPINB9, SERPINE1, SERPINF1, SERPINF2, SESN2, SETD7, SGK1, SGPP2, SGTB, SH2D2A, SH3BGRL3, SH3BP4, SH3BP5, SH3PXD2B, SH3RF1, SHB, SHISA3, SHISAL1, SHKBP1, SHOC2, SHROOM3, SIAH3, SIGLEC10, SIGLEC11, SIGLEC14, SIGLEC16, SIGLEC5, SIL1, SIRPB1, SKIL, SLA2, SLAIN2, SLAMF1, SLAMF7, SLAMF9, SLC11A1, SLC11A2, SLC12A8, SLC14A1, SLC16A10, SLC16A5, SLC17A9, SLC1A2, SLC1A3, SLC1A5, SLC1A7, SLC22A15, SLC22A4, SLC23A2, SLC24A3, SLC25A37, SLC25A53, SLC26A9, SLC27A1, SLC27A2, SLC29A1, SLC29A3, SLC2A6, SLC2A8, SLC2A9, SLC30A1, SLC36A1, SLC37A2, SLC38A12, SLC38A6, SLC39A8, SLC3A2, SLC43A2, SLC43A3, SLC45A4, SLC46A1, SLC47A1, SLC48A1, SLC4A10, SLC4A3, SLC4A8, SLC7A11, SLC7A5, SLC7A7, SLC7A8, SLC8A1, SLC8A3, SLC9A8, SLC9D1, SLCO2B1, SLCO4A1, SLFN11, SLIT2, SMAD6, SMARCAL1, SMARCD3, SMIM3, SMOX, SMPDL3A, SMURF1, SNAI1, SNRNP27, SNRNP35, SNX16, SNX25, SNX33, SNX5, SNX9, SOCS3, SOCS6, SOD2, SORBS3, SOX4, SOX5, SPACA6, SPAG1, SPATA13, SPATA2, SPATC1, SPHK1, SPINDOC, SPINK1, SPINT1, SPRTN, SPRY1, SPRY2, SPSB1, SPTSSA, SRC, SRD5A3, SRGAP1, SRGN, SRSF2, SS18, SSH1, SSTR2, ST3GAL1, ST3GAL2, ST3GAL6, ST7L, ST8SIA1, STAB1, STAC3, STAG2, STARD13, STARD5, STAT3, STAT5A, STEAP1B, STEAP3, STEAP4, STK17A, STK24, STK32C, STK35, STK38L, STON2, STRIP2, STRN3, STX1A, STXBP1, STXBP2, SULF2, SUMF1, SUOX, SUSD6, SUZ12, SYK, SYNE3, SYNM, SYNPO2, SYP, SYT17, TAB1, TAB2, TAF4B, TAFA1, TANK, TBC1D13, TBC1D15, TBC1D16, TBC1D30, TBC1D9, TBCD, TBK1, TBL1XR1, TBX3, TBXAS1, TCAF2, TCAIM, TCEAL9, TCF7L1, TCF7L2, TCN1, TCN2, TDP2, TEAD3, TENT5C, TEX2, TEX264, TFE3, TFPI2, TGFA, TGFBI, TGFBR1, TGIF1, TGM2, TGM5, THEMIS2, TIFAB, TIPE2, TK2, TKTL1, TLR10, TLR2, TLR5, TLR7, TLR8, TM4SF1, TM6SF1, TM7SF3, TM9SF4, TMBIM1, TMC8, TMCC3, TMEM106A, TMEM115, TMEM116, TMEM120A, TMEM132A, TMEM138, TMEM140, TMEM144, TMEM150C, TMEM175, TMEM191C, TMEM192, TMEM234, TMEM236, TMEM26, TMEM38B, TMEM50A, TMEM52B, TMEM63B, TMEM68, TMEM86A, TMIGD3, TMPRSS6, TMX4, TNFAIP1, TNFAIP3, TNFAIP6, TNFRSF10D, TNFRSF11A, TNFRSF13B, TNFRSF1B, TNFRSF8, TNFRSF9, TNFSF12, TNFSF13, TNFSF4, TNFSF9, TNIK, TNIP1, TNIP2, TNIP3, TNR, TNS3, TOM1, TOR2A, TOX2, TP53BP1, TP53BP2, TP53I3, TP53INP2, TPK1, TPM2, TPP2, TPST1, TPST2, TRABD2A, TRAF1, TRAF2, TRAF3IP2, TREM1, TREM2, TREML1, TRIB1, TRIM3, TRIM36, TRIM65, TRIP10, TRIP12, TRIP6, TRPC4AP, TSPAN13, TSPAN14, TSPAN3, TSPAN32, TSPAN33, TSPO, TTC16, TTC7A, TTYH3, TWF1, TXN, TXNIP, TXNRD2, TYROBP, UACA, UBA1, UBA6, UBALD2, UBAP1, UBE2B, UBE2C, UBE2D3, UBE2Z, UBOX5, UBR1, UBTD2, UBXN11, UBXN2A, UCP2, UGCG, UGGT2, UNC45B, UNC5B, UPB1, UPP1, UQCC5, USP11, USP12, USP35, USP42, VAC14, VAMP8, VAV1, VCAM1, VCL, VCPIP1, VDR, VENTX, VMO1, VMP1, VPS16, VPS45, VSIG10, VSIG4, WDR37, WDR47, WDR81, WLS, WNK2, WNT1, WNT10B, WNT5A, WTAP, XCR1, XXYLT1, XYLB, YIF1B, YPEL5, YWHAH, ZBED1, ZBED2, ZBTB17, ZBTB32, ZC3H12A, ZCCHC14, ZDHHC7, ZFPM2, ZHX2, ZMYND15, ZNF101, ZNF112, ZNF117, ZNF185, ZNF205, ZNF267, ZNF281, ZNF282, ZNF503, ZNF644, ZNRF1, ZNRF2, ZSWIM4

Column: EJI-55-e202451543-s001.xlsx-PBMC_Ec70vsEc70Filtered-gene_id
Genes (1664): A2M, ABCA1, ABCB5, ABCC3, ABCC5, ABCG1, ABHD11, ABHD17C, ABI1, ABTB2, ACAP3, ACE, ACO1, ACOD1, ACOT11, ACP2, ACP3, ACP5, ACSL1, ACSL4, ACVR1, ACVR1B, ACVR2A, ADA, ADA2, ADAM10, ADAM15, ADAM19, ADAMDEC1, ADAMTS1, ADAMTS14, ADAMTS2, ADAP2, ADARB2, ADCY7, ADGRA2, ADGRD1, ADGRE1, ADGRE2, ADGRE3, ADGRG1, ADGRG3, ADIPOR1, ADM, ADORA2A, ADORA2B, ADORA3, AGK, AGPAT4, AGTRAP, AHNAK, AIF1, AIFM3, AK4, AK5, ALDH16A1, ALDH1A1, ALDH1A2, ALDH3A2, ALG1, ALPK1, ALPL, ALS2CL, AMBRA1, AMDHD1, AMPD3, ANAPC13, ANK3, ANKLE2, ANKRD1, ANKRD34A, ANKRD9, ANTXR1, ANXA5, AOC1, AP1B1, AP3M2, AP5B1, APBA1, APCDD1, APOC1, APOE, APP, AQP9, ARAP1, AREG, ARHGAP18, ARHGAP22, ARHGAP6, ARID3A, ARID5A, ARID5B, ARK2C, ARL13B, ARL8B, ARNT2, ARPC1B, ARPIN, ARSG, ARVCF, ASAP1, ASAP2, ASB13, ASGR1, ASGR2, ASRGL1, ATP13A3, ATP2C1, ATP6AP2, ATP6V0A1, ATP6V1D, ATP6V1H, ATP8B4, ATRN, AUTS2, AVPI1, AXL, AZIN1, B3GALNT2, B4GALNT1, B4GALT1, B4GALT5, BAALC, BACE1, BACH1, BAIAP2, BANP, BASP1, BATF, BAZ2B, BBS12, BCAT1, BCL2L14, BCL3, BCL6, BEAN1, BEST1, BIN1, BIN2, BIRC2, BIRC3, BLM, BLTP2, BLVRB, BMP1, BMP6, BMP8A, BPGM, BPI, BRD7, BTG3, C10orf105, C11orf24, C11orf96, C1QTNF1, C1orf122, C1orf162, C1orf54, C2CD2, C2CD2L, C2CD4A, C2CD4B, C3, C3orf18, C5, C5AR1, C5AR2, C5orf15, CA12, CA2, CA5B, CA6, CACNA2D2, CALCRL, CALD1, CALHM2, CALM2, CAMK1, CAMKK2, CAMP, CAMSAP2, CANT1, CAPG, CAPN2, CARD9, CASP5, CASS4, CASZ1, CAT, CATSPER1, CAVIN4, CBLN3, CCDC112, CCDC149, CCDC28B, CCDC68, CCDC93, CCL1, CCL18, CCL19, CCL2, CCL20, CCL23, CCL3, CCL3L3, CCL4, CCL4L2, CCL7, CCL8, CCM2L, CCNY, CCR2, CCR7, CCRL2, CCSER2, CD101, CD109, CD14, CD151, CD160, CD163L1, CD180, CD19, CD1B, CD1C, CD1D, CD1E, CD200, CD207, CD300E, CD300H, CD300LB, CD302, CD33, CD36, CD38, CD4, CD44, CD52, CD59, CD7, CD74, CD82, CD86, CD9, CD93, CDC42EP4, CDC42EP5, CDC42SE2, CDCA5, CDCA8, CDH1, CDH23, CDIP1, CDK17, CDK2, CDKN2B, CDYL2, CEACAM3, CEACAM6, CEACAM8, CEBPA, CEBPB, CEMIP, CEP135, CEP162, CEP85, CES1, CFAP99, CFD, CFLAR, CGN, CHEK1, CHI3L1, CHIC2, CHST13, CHST15, CHST2, CHST7, CHSY1, CHUK, CIAO2A, CIC, CIITA, CIROZ, CITED2, CKAP4, CKB, CLASP1, CLCF1, CLDND1, CLEC10A, CLEC12B, CLEC1A, CLEC4A, CLEC4C, CLEC4E, CLEC4F, CLEC7A, CLIC3, CLIC5, CLIP1, CLIP4, CLN6, CLSPN, CMIP, CMTM8, CNNM4, COA1, COA7, COL1A2, COL26A1, COL8A2, COLEC12, COLGALT1, COMMD10, COMMD9, COMT, COQ2, CORIN, CORO1B, CORO7, COTL1, COX19, COXFA4L3, CPD, CPED1, CPVL, CRACD, CREB5, CREM, CRHBP, CRIM1, CRISP3, CRLF2, CRTAP, CRYBB1, CRYBG3, CSF3, CSF3R, CSGALNACT2, CSRNP1, CSRNP2, CST3, CST6, CSTA, CSTB, CSTF2T, CTLA4, CTNNBIP1, CTSL, CTTN, CTTNBP2, CUEDC1, CUTA, CXCL1, CXCL13, CXCL16, CXCL2, CXCL3, CXCL5, CXCL6, CXCL8, CXCR1, CXCR2, CXCR5, CXCR6, CYB5R2, CYBRD1, CYFIP1, CYGB, CYP27B1, CYP2S1, CYP3A5, CYP4F11, CYP4F3, CYP7B1, CYREN, CYRIA, CYSLTR1, CYSTM1, CYTIP, DAB2, DAGLB, DAP, DBNDD1, DCXR, DDIT4, DDR1, DDX59, DEFA3, DEFA4, DELE1, DENND3, DENND5A, DEPDC7, DEPP1, DGAT2, DGKK, DHRS4, DHRS9, DIPK2A, DKK3, DLEU7, DLL1, DLL4, DMXL2, DNAAF1, DNAH17, DNAJB6, DNAJC5B, DNER, DNM2, DNMT1, DOC2A, DOCK4, DOK1, DOK2, DOK3, DOLK, DOP1B, DPYSL2, DRC2, DRC4, DSC1, DTNBP1, DTWD1, DTX2, DTX4, DUOX2, DUOXA2, DUSP1, DUSP10, DUSP23, DUSP4, DUSP7, DYRK3, DZIP1L, EAF1, EBF1, EBI3, EEA1, EEF1AKMT3, EEF2K, EHD2, EIF2B1, ELK1, ELK3, ELL, ELL2, ELOVL7, EML3, ENAH, ENO3, ENPP1, ENTPD6, EPB41L3, EPC2, EPDR1, EPHB2, EPHB3, EPHX1, EPS8, ERBB2, EREG, ERGIC1, ERI2, ERO1A, ESYT1, ETFBKMT, ETHE1, ETS2, ETV3, ETV3L, EVI5, EXOC3, EZH2, F13A1, FAAH, FAAH2, FABP3, FABP5, FAM107B, FAM124A, FAM13A, FAM167A, FAM177A1, FAM184A, FAM20C, FAM234A, FAM78A, FAR1, FBN2, FBP1, FBRS, FBXO24, FCAR, FCER1G, FCGR2A, FCGR3A, FCGRT, FCN1, FCRL4, FCRL6, FERMT2, FES, FFAR2, FFAR3, FFAR4, FGD4, FGF2, FGFBP2, FGL2, FHIP2A, FIGNL1, FILIP1L, FJX1, FKRP, FLOT1, FN1, FNBP1L, FNDC3B, FNIP2, FNTB, FOLR2, FOS, FOSL2, FOXN3, FOXRED2, FPGS, FPR1, FPR2, FPR3, FRMD4A, FSCN1, FSD1, FSD1L, FTH1, FUCA1, FUCA2, FUOM, FURIN, FXR2, FZD1, FZD2, G0S2, GAA, GAB2, GABARAPL1, GADD45A, GAL3ST2, GALK1, GALNT2, GALNT6, GAPT, GAS2L3, GASK1B, GATA2, GBA1, GBP6, GBP7, GCH1, GCKR, GCLC, GCNT1, GFRA2, GGH, GGTA1, GINM1, GINS2, GJA3, GJB2, GK, GLA, GLB1L, GLCE, GLDC, GLIPR1, GLIS3, GLRX2, GNA15, GNAQ, GNS, GOLIM4, GPANK1, GPAT3, GPAT4, GPBAR1, GPBP1, GPC4, GPD1L, GPD2, GPNMB, GPR132, GPR137, GPR137B, GPR141, GPR171, GPR31, GPR34, GPR82, GPR84, GPX1, GPX3, GRAMD1A, GRAMD1B, GRAMD4, GREM2, GRIN2D, GRK3, GSDME, GSKIP, GSN, GUSB, GZMB, GZMH, H2BC4, HACL2, HAS1, HAUS3, HCK, HCST, HEATR3, HECW2, HERPUD1, HES1, HES4, HEY1, HFE, HGF, HIF1A, HIVEP1, HK2, HLA-DMA, HLA-DMB, HLA-DPA1, HLA-DPB1, HLA-DQB1, HLA-DQB2, HLA-DRA, HLA-DRB1, HLA-DRB5, HLX, HMSD, HNRNPH2, HOMER2, HOMER3, HOPX, HPD, HPN, HPSE, HRH1, HS3ST2, HS3ST3B1, HS6ST1, HSD17B4, HSDL1, HSPA2, HTRA3, ICAM2, ICOS, ICOSLG, IDH1, IDO1, IER3, IER5, IFFO1, IFNAR1, IFNG, IFT38, IFT57, IFT81, IGFLR1, IGFN1, IGLON5, IKZF4, IL10, IL12B, IL12RB2, IL13, IL13RA1, IL15RA, IL17A, IL17F, IL17RC, IL1A, IL1B, IL1R2, IL22, IL23A, IL24, IL26, IL2RA, IL36G, IL36R, IL36RN, IL3RA, IL4R, IL6, IMPACT, INAFM2, INF2, INSIG2, INSRR, IQSEC2, IRAK2, IRAK3, IRGQ, ITGA1, ITGA11, ITGA4, ITGA5, ITGAM, ITGB2, ITGB3, ITGB5, ITGB8, ITPK1, ITPRIP, ITPRIPL1, JAK3, JAKMIP2, JMJD6, JOSD1, JPT1, JUN, KAT6A, KBTBD4, KCNA5, KCNAB2, KCNC3, KCNE3, KCNE5, KCNJ5, KCNK17, KCNK6, KCNQ1, KCNQ4, KCTD21, KDM5B, KIF18A, KIF3B, KIFAP3, KIFBP, KIFC3, KIR2DL4, KIRREL3, KITLG, KLF11, KLF2, KLF4, KLHL12, KLHL2, KLHL3, KLHL33, KLHL6, KLRG1, KRAS, KREMEN1, KRT86, KSR1, KTN1, KYNU, L1CAM, LACTB2, LAD1, LAG3, LAMA2, LAMA3, LAMB2, LAMB3, LAMC1, LAMP3, LDHD, LDLRAP1, LGALS1, LGALS2, LGMN, LGR6, LIG4, LILRA1, LILRA2, LILRA5, LILRB1, LILRB2, LILRB4, LILRB5, LIM2, LIMCH1, LIMK2, LIN54, LINS1, LIPA, LMO2, LMTK1, LOC122455342, LOXL3, LPAR3, LPAR6, LPCAT2, LPCAT3, LPL, LPXN, LRMDA, LRP10, LRP12, LRP3, LRRC25, LRRC38, LRRC40, LRRC69, LRRC8C, LRRK1, LRRN3, LSP1, LSS, LST1, LTF, LUZP1, LY86, LYN, LYNX1, LYZ, M1AP, MACC1, MACO1, MAFG, MAGED2, MAMLD1, MAN2B1, MANEAL, MAP1LC3A, MAP2K1, MAP2K3, MAP3K3, MAP3K4, MAP3K5, MAP3K8, MAPK11, MAPK1IP1L, MAPRE3, MARCHF3, MARCHF5, MARCKS, MARCO, MARVELD1, MAS1, MBOAT7, MCCC1, MCEMP1, MCL1, MCM6, MCOLN2, MDFIC, ME1, MED14, MEFV, MEI1, MELK, MET, METRNL, MFAP5, MFSD1, MGST1, MGST2, MICALL1, MIDN, MIER3, MINDY1, MKNK1, MLEC, MMGT1, MMP1, MMP10, MMP14, MMP19, MMP2, MMP7, MN1, MNDA, MORC2, MORC3, MPEG1, MPV17, MPZL1, MPZL2, MRC1, MRC2, MRO, MROH6, MRPL41, MS4A2, MS4A3, MS4A6A, MS4A7, MSANTD3, MSC, MSL3, MSR1, MT1A, MT1B, MT1E, MT1F, MT1G, MT1H, MT1M, MT1X, MT2A, MTF1, MTMR2, MTMR3, MUCL1, MXD1, MXRA8, MYBL2, MYCL, MYEOV, MYH11, MYO10, MYO1B, MYO1G, MYO5C, MYO7A, MYOM1, MYOM2, N4BP1, NAAA, NAB1, NAB2, NABP1, NAGA, NAGPA, NAIP, NAMPT, NANP, NAPRT, NAV1, NAV3, NCDN, NCF4, NCR3, NCS1, NDP, NDRG1, NDST1, NDUFV3, NEBL, NECTIN1, NECTIN4, NEDD4L, NEFH, NEFL, NEK6, NEMP2, NEU4, NEURL3, NEXMIF, NF1, NFAM1, NFATC3, NFE2L1, NFE2L2, NFIL3, NFKB2, NFKBIA, NFKBIZ, NFXL1, NHLRC1, NHSL1, NIBAN3, NINJ1, NIPAL1, NIPAL2, NKAP, NKD1, NKD2, NKX3-1, NLRP3, NMUR1, NOL3, NOP9, NOSIP, NOTCH3, NPFFR1, NPTN, NR1H3, NR3C1, NR4A2, NRCAM, NRG1, NRIP3, NRROS, NRXN2, NSG1, NTSR1, NUDT16, NUMB, NUP98, NXPH4, NXT2, OAF, OCIAD2, OLFM1, OLFM4, OLFML3, OLIG1, OLIG2, OPHN1, OR4D1, ORMDL3, OSBPL1A, OSBPL3, OSBPL7, OSCAR, OSER1, OSGEP, OSGIN2, OSM, OTULIN, OTULINL, OXNAD1, P2RX1, P2RX2, P2RY11, P3H2, P4HA2, PACSIN1, PAK1, PALD1, PANX1, PANX2, PAPLN, PAPSS2, PAQR4, PAQR8, PARD6G, PARL, PARM1, PARP11, PARVB, PARVG, PC, PCBP3, PCDH1, PCDHGC3, PCGF5, PCSK7, PDCD4, PDE4A, PDE4B, PDE4D, PDE4DIP, PDGFB, PDGFC, PDK4, PDLIM2, PDLIM7, PDPN, PDZD4, PECAM1, PEDS1, PEF1, PELI1, PFKFB3, PFKL, PGAP3, PGBD5, PGM2, PGS1, PHETA1, PHTF1, PHTF2, PI16, PI3, PIAS4, PIEZO1, PIK3AP1, PILRA, PIM2, PIM3, PITPNA, PKIB, PLA2G15, PLAC8, PLAGL2, PLAT, PLAUR, PLB1, PLBD1, PLCB2, PLCXD2, PLD1, PLD3, PLEKHG2, PLEKHG3, PLEKHM3, PLIN2, PLK3, PLOD1, PLOD3, PLP2, PLSCR1, PLXDC1, PLXDC2, PLXNB1, PMEPA1, PMFBP1, PNKD, PNMA1, PNPLA1, PNPLA8, PNPO, PNRC1, PODN, POLR2E, PPARGC1B, PPIF, PPIP5K2, PPM1M, PPP1R15A, PPP1R15B, PPP1R16A, PPP1R16B, PPP1R18, PPP1R3B, PPP1R9B, PPT1, PRADC1, PRCP, PRELID3A, PRG4, PRKAR1A, PRKCB, PRLR, PROC, PRR11, PRR16, PRSS23, PRSS36, PRUNE2, PSAP, PSD3, PTGDR, PTGDS, PTGER4, PTGES, PTGFRN, PTGIR, PTGR1, PTGS1, PTGS2, PTK2, PTPN1, PTPN12, PTPN18, PTPN2, PTPRJ, PTPRO, PTX3, PXN, PYCARD, QSOX1, R3HDM4, RAB11FIP1, RAB13, RAB21, RAB27A, RAB32, RAB34, RAB3C, RAB3GAP1, RAB3IL1, RAB42, RAB7B, RAI14, RAI2, RALA, RAP1GAP2, RAP2A, RAP2B, RAP2C, RAPGEF2, RAPGEF6, RAPH1, RASAL1, RASGRP4, RASSF1, RASSF8, RBM7, RBMS2, RBP7, RCBTB2, RCN3, RDX, REEP4, RELA, RELB, RELT, REPS2, REST, RETN, RFFL, RFLNB, RFTN1, RFX2, RGL3, RGMA, RGS1, RGS10, RGS12, RGS16, RHBDF2, RHOBTB1, RHOQ, RHOU, RIF1, RILPL2, RIMS3, RIN2, RIPOR3, RNASE1, RNASE6, RNF11, RNF13, RNF135, RNF144B, RNF149, RNF19A, RNF19B, RNF217, RNF34, ROBO1, ROGDI, ROM1, RP2, RPGR, RPGRIP1, RPP25, RPS6KA2, RPS6KA4, RRAD, RRAGD, RREB1, RSRC2, RTL5, RTL8B, RTN1, RUBCNL, RUSC2, RYBP, S100A12, S100A4, S100A8, S100A9, S100B, S1PR3, SAMD4B, SAMHD1, SAMSN1, SAMTOR, SAPCD2, SARDH, SAT1, SBNO2, SCAMP2, SCARA5, SCARF1, SCG5, SCIMP, SCML1, SCN1B, SCN4B, SCNN1A, SDC2, SDK1, SDS, SEC62, SEMA3C, SEMA4A, SEMA7A, SEPTIN10, SERPINA1, SERPINB1, SERPINB2, SERPINB7, SERPINB9, SERPINE1, SERPINF1, SERPINF2, SESN2, SETD7, SGK1, SGPP2, SGTB, SH2D2A, SH3BGRL3, SH3BP4, SH3BP5, SH3PXD2B, SH3RF1, SHB, SHISA3, SHISAL1, SHKBP1, SHOC2, SHROOM3, SIAH3, SIGLEC10, SIGLEC11, SIGLEC14, SIGLEC16, SIL1, SIRPB1, SKIL, SLA2, SLAIN2, SLAMF1, SLAMF7, SLAMF9, SLC11A1, SLC11A2, SLC12A8, SLC14A1, SLC16A10, SLC16A5, SLC17A9, SLC1A2, SLC1A3, SLC1A5, SLC1A7, SLC22A15, SLC22A4, SLC23A2, SLC24A3, SLC25A37, SLC25A53, SLC26A9, SLC27A1, SLC27A2, SLC29A1, SLC29A3, SLC2A6, SLC2A8, SLC2A9, SLC30A1, SLC36A1, SLC37A2, SLC38A12, SLC38A6, SLC39A8, SLC3A2, SLC43A2, SLC43A3, SLC45A4, SLC46A1, SLC47A1, SLC48A1, SLC4A10, SLC4A3, SLC4A8, SLC7A11, SLC7A5, SLC7A7, SLC7A8, SLC8A1, SLC8A3, SLC9A8, SLC9D1, SLCO2B1, SLCO4A1, SLFN11, SLIT2, SMAD6, SMARCAL1, SMARCD3, SMIM3, SMOX, SMPDL3A, SMURF1, SNAI1, SNRNP27, SNRNP35, SNX16, SNX25, SNX33, SNX5, SNX9, SOCS3, SOCS6, SORBS3, SOX4, SOX5, SPACA6, SPAG1, SPATA13, SPATA2, SPATC1, SPHK1, SPINDOC, SPINK1, SPINT1, SPRTN, SPRY1, SPRY2, SPSB1, SPTSSA, SRC, SRD5A3, SRGAP1, SRGN, SRSF2, SS18, SSH1, SSTR2, ST3GAL1, ST3GAL2, ST3GAL6, ST7L, ST8SIA1, STAB1, STAC3, STAG2, STARD13, STARD5, STAT3, STAT5A, STEAP1B, STEAP3, STEAP4, STK17A, STK24, STK32C, STK35, STK38L, STON2, STRIP2, STRN3, STX1A, STXBP1, STXBP2, SULF2, SUMF1, SUOX, SUSD6, SUZ12, SYK, SYNE3, SYNM, SYNPO2, SYP, SYT17, TAB1, TAB2, TAF4B, TAFA1, TANK, TBC1D13, TBC1D15, TBC1D16, TBC1D30, TBC1D9, TBCD, TBK1, TBL1XR1, TBX3, TBXAS1, TCAF2, TCAIM, TCEAL9, TCF7L1, TCF7L2, TCN1, TCN2, TDP2, TEAD3, TENT5C, TEX2, TEX264, TFE3, TFPI2, TGFA, TGFBI, TGFBR1, TGIF1, TGM2, TGM5, THEMIS2, TIFAB, TIPE2, TK2, TKTL1, TLR10, TLR2, TLR5, TLR7, TLR8, TM4SF1, TM6SF1, TM7SF3, TM9SF4, TMBIM1, TMC8, TMCC3, TMEM106A, TMEM115, TMEM116, TMEM120A, TMEM132A, TMEM138, TMEM140, TMEM144, TMEM150C, TMEM175, TMEM191C, TMEM192, TMEM234, TMEM236, TMEM26, TMEM38B, TMEM50A, TMEM52B, TMEM63B, TMEM68, TMEM86A, TMIGD3, TMPRSS6, TMX4, TNFAIP1, TNFAIP3, TNFAIP6, TNFRSF10D, TNFRSF11A, TNFRSF13B, TNFRSF1B, TNFRSF8, TNFRSF9, TNFSF12, TNFSF13, TNFSF4, TNFSF9, TNIK, TNIP1, TNIP2, TNIP3, TNR, TNS3, TOM1, TOR2A, TOX2, TP53BP1, TP53BP2, TP53I3, TP53INP2, TPK1, TPM2, TPP2, TPST1, TPST2, TRABD2A, TRAF1, TRAF2, TRAF3IP2, TREM1, TREM2, TREML1, TRIB1, TRIM3, TRIM36, TRIM65, TRIP10, TRIP12, TRIP6, TRPC4AP, TSPAN13, TSPAN14, TSPAN3, TSPAN32, TSPAN33, TSPO, TTC16, TTC7A, TTYH3, TWF1, TXN, TXNIP, TXNRD2, TYROBP, UACA, UBA1, UBA6, UBALD2, UBAP1, UBE2B, UBE2C, UBE2D3, UBE2Z, UBOX5, UBR1, UBTD2, UBXN11, UBXN2A, UCP2, UGCG, UGGT2, UNC45B, UNC5B, UPB1, UPP1, UQCC5, USP11, USP12, USP35, USP42, VAC14, VAMP8, VAV1, VCAM1, VCL, VCPIP1, VDR, VENTX, VMO1, VMP1, VPS16, VPS45, VSIG10, VSIG4, WDR37, WDR47, WDR81, WLS, WNK2, WNT1, WNT10B, WNT5A, WTAP, XCR1, XXYLT1, XYLB, YIF1B, YPEL5, YWHAH, ZBED1, ZBED2, ZBTB17, ZBTB32, ZC3H12A, ZCCHC14, ZDHHC7, ZFPM2, ZHX2, ZMYND15, ZNF101, ZNF112, ZNF185, ZNF205, ZNF267, ZNF281, ZNF282, ZNF503, ZNF644, ZNRF1, ZNRF2, ZSWIM4
